Gene lists read by software from the paper's tables and supplementary files (Rummagene). Names were converted to human gene symbols, whatever the organism studied; row order is not kept.

Genes (2372): AAAS, AACS, AADAC, AADAT, AAK1, AARS2, AASS, AATF, ABAT, ABCA6, ABCA8, ABCB11, ABCB4, ABCC4, ABCC6, ABCD1, ABCD3, ABCF1, ABCF2, ABHD14B, ABHD4, ABHD5, ABL2, ABLIM3, ABRAXAS1, ACAA1, ACAA2, ACACB, ACAD11, ACADL, ACADM, ACADS, ACADSB, ACADVL, ACAT1, ACAT2, ACBD3, ACBD4, ACBD6, ACIN1, ACLY, ACMSD, ACO1, ACOT1, ACOT12, ACOT13, ACOT4, ACOT7, ACOT8, ACOX1, ACOX2, ACSF3, ACSL1, ACSL3, ACSL4, ACSL5, ACSM2A, ACSM2B, ACSM3, ACSM5, ACSS1, ACSS2, ACSS3, ACTL6A, ACTN2, ACY1, ACY3, ACYP1, ADA2, ADAM9, ADAMTS13, ADAR, ADH1A, ADH1B, ADH1C, ADH4, ADH5, ADH6, ADHFE1, ADI1, ADIPOQ, ADIRF, ADK, ADNP, ADSS1, ADSS2, AFMID, AGL, AGMAT, AGPAT2, AGRN, AGT, AGXT, AGXT2, AHCTF1, AIF1, AIFM1, AJUBA, AK3, AK4, AK6, AKAP12, AKAP8, AKR1A1, AKR1B10, AKR1C2, AKR1C3, AKR1C4, AKR1D1, AKR7A2, AKR7A3, AKR7L, ALAD, ALDH18A1, ALDH1A1, ALDH1A2, ALDH1B1, ALDH1L1, ALDH1L2, ALDH2, ALDH3A1, ALDH3A2, ALDH4A1, ALDH5A1, ALDH6A1, ALDH7A1, ALDH8A1, ALDH9A1, ALDOB, ALG5, ALKBH2, ALKBH7, ALOXE3, ALPL, ALYREF, AMACR, AMBRA1, AMDHD1, AMT, ANAPC1, ANAPC16, ANAPC4, ANAPC7, ANGPTL2, ANGPTL6, ANK1, ANKHD1, ANKLE2, ANKRD22, ANKRD27, ANKRD35, ANKS4B, ANP32B, ANP32E, ANXA2, ANXA6, ANXA9, AOC3, AOX1, AP3B1, AP3M1, AP3M2, AP3S1, APBB1, APCS, APEH, APEX1, APIP, APOA2, APOD, APOE, APRT, ARF4, ARFGAP1, ARFIP2, ARFRP1, ARG1, ARGLU1, ARHGAP18, ARHGAP9, ARHGEF2, ARHGEF5, ARID1A, ARID2, ARL15, ARL2, ARL6IP1, ARMC6, ARMC8, ARRB1, ARSD, ARSL, ASGR1, ASGR2, ASH2L, ASL, ASNS, ASPA, ASPDH, ASPG, ASPSCR1, ASRGL1, ASS1, ASXL2, ATF2, ATF7IP, ATG9A, ATP11C, ATP1B3, ATP2B2, ATP6AP2, ATP7A, ATP9A, ATRN, ATRX, ATXN10, ATXN2L, AVL9, B3GAT3, B4GALT1, B4GALT4, B4GALT5, BAAT, BAG2, BAG3, BAG6, BAIAP2L1, BANF1, BANP, BASP1, BAZ1B, BBS2, BCAM, BCAT2, BCCIP, BCKDHA, BCKDHB, BCKDK, BCLAF1, BCO2, BCOR, BDH1, BDH2, BEND3, BGN, BHMT, BHMT2, BIN2, BIRC6, BKGD, BLM, BLOC1S3, BLVRB, BMI1, BMPER, BMS1, BOLA1, BOLA2B, BOP1, BPGM, BPNT2, BRAT1, BRD2, BRIX1, BROX, BRWD1, BST1, BTAF1, BUB3, BUD31, BYSL, BZW2, C11orf98, C19orf47, C1RL, C1orf122, C1orf35, C2, C6orf120, C6orf136, C8orf33, CA1, CA14, CA2, CACNA2D1, CACYBP, CAD, CALML4, CAMK2B, CAMP, CAMSAP1, CAND2, CAP2, CAPG, CAPRIN1, CARHSP1, CASC3, CASP3, CAT, CAVIN2, CBFA2T3, CBR4, CBS, CBX1, CBX3, CBX4, CBX5, CBX8, CCAR1, CCDC117, CCDC12, CCDC126, CCDC134, CCDC6, CCDC73, CCDC86, CCDC91, CCDC97, CCDC9B, CCND1, CCNK, CCNT1, CCPG1, CD151, CD163, CD177, CD2BP2, CD320, CD46, CD5L, CD81, CD82, CD93, CDA, CDC23, CDC42BPG, CDC73, CDH13, CDHR2, CDHR5, CDK1, CDK16, CDK4, CDK5, CDK7, CDKAL1, CDKL5, CDKN2A, CDKN2B, CDKN2C, CDNF, CDO1, CEBPA, CEBPZ, CELSR1, CENPU, CEP43, CEP76, CEP78, CEPT1, CES1, CES2, CES3, CFAP91, CFHR1, CFL2, CFP, CGNL1, CHAC2, CHAF1B, CHAMP1, CHD1L, CHD3, CHD4, CHDH, CHERP, CHI3L1, CHKA, CHL1, CHLSN, CHORDC1, CHRD, CHRNA4, CHST4, CHUK, CIP2A, CIRBP, CKAP4, CKS1B, CLCN2, CLEC12A, CLEC4G, CLEC4M, CLGN, CLIC1, CLIC2, CLIC5, CLIC6, CLK2, CLN3, CLNS1A, CLYBL, CMA1, CMBL, CMC1, CMSS1, CMTR1, CNDP2, CNIH4, CNNM2, CNNM4, CNOT1, CNOT11, CNOT2, CNOT9, CNRIP1, CNTN1, CNTN4, COA1, COA3, COA7, COBLL1, COG1, COG2, COG3, COG5, COIL, COL11A1, COL14A1, COL15A1, COL18A1, COL1A1, COL1A2, COL3A1, COL6A6, COLEC11, COMMD7, COMT, COMTD1, COPS7B, COQ3, COQ4, COQ6, COQ8B, COQ9, COTL1, COX14, COX20, COX6A1, COX7C, COXFA4, CPD, CPM, CPS1, CPSF1, CPSF2, CPSF3, CPSF6, CPT2, CRAT, CREG1, CRKL, CRLS1, CRNKL1, CRY2, CRYL1, CRYM, CRYZ, CSAD, CSE1L, CSNK1G1, CSNK2A2IP, CST6, CSTF1, CSTF3, CT47A12, CTDP1, CTDSPL2, CTH, CTNNBL1, CTNND2, CTPS1, CTR9, CTSB, CTSF, CTSG, CTSZ, CTU1, CTU2, CUL4B, CWC22, CWC25, CWC27, CXCL12, CXXC1, CYB5A, CYBB, CYBRD1, CYP1A2, CYP2A6, CYP2B6, CYP2C19, CYP2C8, CYP2C9, CYP2D6, CYP2D7, CYP2E1, CYP2J2, CYP3A4, CYP3A7, CYP4A11, CYP4A22, CYP4F12, CYP4F2, CYP4F22, CYP4F3, CYP4V2, CYP8B1, CYRIB, D2HGDH, DAAM2, DAB2IP, DAO, DAP3, DAPP1, DARS2, DAXX, DBH, DBN1, DBR1, DBT, DCAF11, DCK, DCN, DCTPP1, DCUN1D5, DCXR, DDAH1, DDT, DDX17, DDX18, DDX20, DDX21, DDX23, DDX24, DDX27, DDX31, DDX39A, DDX39B, DDX3X, DDX41, DDX42, DDX46, DDX47, DDX49, DDX5, DDX50, DDX51, DDX52, DDX56, DDX59, DECR1, DECR2, DEFA3, DEK, DERPC, DGLUCY, DHRS1, DHRS4, DHTKD1, DHX15, DHX16, DHX29, DHX30, DHX34, DHX35, DHX40, DHX57, DHX8, DHX9, DIO1, DKC1, DMBT1, DMD, DMGDH, DMTN, DNAAF10, DNAAF5, DNAJB11, DNAJB6, DNAJB9, DNAJC12, DNAJC2, DNAJC3, DNAJC9, DNMT1, DNMT3A, DOCK2, DOHH, DOP1B, DPH6, DPP4, DPT, DPY19L4, DPYD, DPYS, DR1, DRG1, DSG3, DSN1, DTD1, DTYMK, DUS3L, DUSP12, DUT, DYNLRB1, EBAG9, EBNA1BP2, EBP, ECHDC1, ECHDC2, ECHS1, ECI1, ECI2, EDC3, EED, EEF1A2, EEF1B2, EEF1D, EEF1E1, EEF1G, EFHD1, EFTUD2, EGFL7, EGLN1, EHBP1, EHD3, EHD4, EHHADH, EHMT1, EHMT2, EIF2A, EIF2D, EIF2S2, EIF4A3, EIF4ENIF1, EIF4G2, EIF5A2, EIF5B, ELANE, ELAVL1, ELOVL1, EMC9, EMD, EMG1, EMILIN1, ENAH, ENG, ENO2, ENO3, ENPP1, ENPP2, ENPP3, ENY2, EP400, EPB41L3, EPB42, EPCAM, EPHA1, EPHX1, EPHX2, EPX, ERAL1, ERCC2, ERICH5, ERLEC1, ERLIN1, ERLIN2, ERRFI1, ERVK3-1, ESD, ESF1, ESRP1, ESRRB, ETF1, ETFA, ETFB, ETFDH, ETFRF1, ETNPPL, EWSR1, EXOC3L4, EXOC6, EXOG, EXOSC5, EXT1, EXT2, F13A1, F2, F5, FAAH, FABP1, FABP5, FADS2, FAH, FAHD2A, FAM20B, FAM3C, FAM50A, FAM91A1, FARSA, FARSB, FASTKD3, FBLIM1, FBP1, FBP2, FBXL18, FBXL8, FCER1G, FCGR2B, FCGR3A, FCGRT, FCN1, FCN2, FCN3, FDX1, FDXR, FECH, FEN1, FERMT1, FERMT2, FGFR2, FGFR4, FGGY, FGL2, FHL1, FIP1L1, FKBP10, FKBP4, FKBP5, FLAD1, FLYWCH2, FMO2, FMO3, FMO4, FMO5, FMOD, FMR1, FN1, FNBP1L, FOLR2, FOXA1, FOXK1, FOXO3, FRK, FSAF1, FTCD, FTH1, FTL, FTSJ1, FUBP1, FUNDC2, FUOM, FUS, FXN, FXR1, FXYD1, FZD6, G3BP1, G6PC1, G6PD, GABARAPL1, GADD45GIP1, GALM, GALNS, GALNT1, GALNT2, GALT, GAMT, GAR1, GARS1, GAS2, GATAD1, GATAD2A, GATAD2B, GATM, GBA1, GBA3, GBE1, GCAT, GCDH, GCFC2, GCH1, GCHFR, GCKR, GCSH, GDA, GDAP1, GDPD1, GEMIN6, GEMIN8, GFPT1, GFPT2, GGH, GGPS1, GGT5, GID8, GIMAP1, GIMAP4, GIMAP5, GIMAP8, GIPC1, GIPC2, GLA, GLCCI1, GLCE, GLDC, GLIPR1, GLMN, GLOD5, GLS, GLS2, GLUD1, GLYAT, GLYATL1, GLYCTK, GMPS, GNAO1, GNAZ, GNB1L, GNB4, GNG2, GNL3, GNL3L, GNMT, GNPNAT1, GNS, GOLM1, GOLPH3, GOLPH3L, GOLT1B, GORASP2, GOT1, GOT2, GP1BA, GP1BB, GPAA1, GPAM, GPATCH1, GPATCH11, GPATCH2, GPD1, GPD1L, GPD2, GPHN, GPKOW, GPR107, GPT, GPT2, GPX1, GPX4, GPX7, GRHPR, GRWD1, GSTA1, GSTCD, GSTM1, GSTM5, GSTO1, GSTP1, GSTZ1, GTF2A1, GTF2E1, GTF2E2, GTF2F1, GTF2F2, GTF2H3, GTF2I, GTF3C1, GTF3C2, GTF3C3, GTF3C4, GTF3C5, GTPBP4, GYG2, GYS2, GZMK, H1-1, H1-5, H6PD, HAAO, HACL1, HACL2, HADH, HADHA, HAGH, HAL, HAMP, HAO1, HAO2, HAT1, HAUS3, HAUS5, HAUS6, HAUS7, HBA2, HBB, HBD, HBG2, HCFC1, HCLS1, HDAC6, HDGF, HDGFL2, HEATR1, HEATR3, HEBP1, HELB, HEXB, HGD, HGF, HIBADH, HIBCH, HID1, HIF1AN, HINT2, HIRIP3, HK2, HK3, HKDC1, HLTF, HM13, HMCES, HMGA1, HMGB3, HMGCL, HMGCS2, HMGN1, HMGXB4, HMOX1, HNF1B, HNMT, HNRNPA0, HNRNPA1, HNRNPA3, HNRNPAB, HNRNPC, HNRNPDL, HNRNPF, HNRNPH1, HNRNPH2, HNRNPH3, HNRNPK, HNRNPL, HNRNPLL, HNRNPM, HNRNPR, HNRNPU, HNRNPUL1, HNRNPUL2, HOGA1, HOMEZ, HP, HPD, HPS5, HS2ST1, HSD11B1, HSD17B10, HSD17B13, HSD17B2, HSD17B6, HSD17B8, HSF1, HSP90AB1, HSPA14, HSPA4, HSPA6, HSPB6, HSPBP1, HSPH1, HTATSF1, HVCN1, HYI, IARS1, IDH2, IDNK, IDO1, IDUA, IFI44, IFIT1, IFIT2, IFITM3, IGF2, IGF2BP1, IGF2BP2, IGFALS, IGFBP2, IGFBP3, IGSF3, IKBIP, IL16, ILF2, ILF3, IMP3, IMP4, IMPA1, IMPDH2, INHBB, INHBE, INMT, INO80, INTS10, INTS11, INTS14, INTS3, INTS7, INTS9, IPO11, IPO13, IPO4, IPO5, IPO7, IPO9, IQGAP2, IRAK1, IRF2BP1, IRF2BP2, ISG20, ISG20L2, ISYNA1, ITGA1, ITGA2, ITGA6, ITGA7, ITGAM, ITGB3, ITIH2, ITIH5, ITPA, ITPKA, ITPKC, ITPRID2, IVD, IYD, JADE3, JCAD, JCHAIN, JMJD6, JPT1, JTB, KANSL3, KAT7, KBTBD11, KCTD7, KDM1A, KDM2A, KDM3B, KHDRBS1, KHK, KHSRP, KIF21A, KIF22, KIF2A, KIF5B, KLC1, KLC2, KLF13, KLHDC7A, KLHL42, KLK7, KMO, KMT2D, KMT5C, KPNA2, KRR1, KRT18, KRT3, KRT31, KRT78, KRTAP3-2, KYAT3, KYNU, L1CAM, L2HGDH, LAMA1, LAMA4, LAMB1, LAMC1, LAMC3, LAP3, LAPTM4A, LARP4B, LARS1, LAS1L, LBR, LCAT, LCN15, LDHD, LEMD2, LEMD3, LENG8, LEO1, LEPR, LETM1, LGALS3, LGALS3BP, LHPP, LIG1, LIG3, LILRB5, LIMK1, LIMK2, LIMS2, LIPC, LIPT1, LLPH, LMF1, LMNA, LMNB1, LOXL1, LOXL4, LPA, LPGAT1, LRP5, LRRC1, LRRC14, LRRC42, LRRC58, LRRK1, LRWD1, LSG1, LSM12, LSM2, LSM8, LST1, LTBP2, LTF, LTO1, LUC7L, LUC7L2, LUC7L3, LUM, LYAR, LYSMD1, LYZ, MAB21L4, MACROD1, MACROH2A1, MAFF, MAGEB3, MAGED2, MAGIX, MAN1B1, MAN2C1, MANF, MAOB, MAP1B, MAP2, MAP3K2, MAPK1, MAPK13, MAPK14, MAPRE1, MAPT, MARCO, MARS1, MASP1, MASP2, MAT1A, MATR3, MBL2, MBNL3, MCAM, MCCC1, MCEE, MCFD2, MCM2, MCM3, MCM4, MCM5, MCM6, MCM7, MCMBP, MCTS1, MCU, MDC1, MDK, MDP1, ME2, MEA1, MED1, MED10, MED12, MED13, MED14, MED15, MED16, MED18, MED20, MED22, MED23, MED25, MED26, MED30, MED4, MED8, MEF2D, MEGF9, MEN1, MEPCE, MEST, METTL1, METTL13, METTL15, METTL17, METTL2B, MFAP1, MFAP2, MFSD1, MGLL, MGST1, MGST2, MID1IP1, MIDEAS, MITD1, MLLT1, MLPH, MLYCD, MMAA, MMAB, MMP12, MMP9, MMUT, MOCOS, MORF4L1, MORF4L2, MPC2, MPDU1, MPDZ, MPHOSPH10, MPO, MRC1, MRC2, MRE11, MRFAP1, MRM1, MROH1, MRPL11, MRPL12, MRPL13, MRPL14, MRPL15, MRPL16, MRPL18, MRPL19, MRPL2, MRPL20, MRPL21, MRPL22, MRPL23, MRPL24, MRPL27, MRPL28, MRPL3, MRPL30, MRPL32, MRPL34, MRPL37, MRPL38, MRPL39, MRPL4, MRPL40, MRPL41, MRPL43, MRPL44, MRPL45, MRPL47, MRPL48, MRPL51, MRPL52, MRPL53, MRPL55, MRPL58, MRPS10, MRPS11, MRPS12, MRPS14, MRPS17, MRPS18A, MRPS18B, MRPS2, MRPS22, MRPS23, MRPS24, MRPS27, MRPS30, MRPS31, MRPS33, MRPS34, MRPS35, MRPS5, MRPS7, MRPS9, MRRF, MSH2, MSH6, MSI1, MSI2, MSRA, MSTO1, MT-ND5, MT1A, MT1E, MT1G, MT2A, MTA2, MTA3, MTARC2, MTERF3, MTHFD1, MTHFD1L, MTHFS, MTTP, MUSTN1, MVK, MVP, MYBBP1A, MYEF2, MYH10, MYH11, MYLK, MYO15B, MYO1B, MYO1F, MYO5C, MYO7A, N4BP2L1, NAA20, NAA40, NAA50, NAAA, NACA, NADK2, NAGPA, NAGS, NAP1L1, NAP1L4, NAPEPLD, NAPRT, NARS1, NAT10, NAT2, NAT8, NAV2, NAXD, NBN, NCAPD2, NCAPG2, NCAPH, NCBP1, NCOA2, NCOA5, NCOA6, NCSTN, NDRG1, NDRG2, NDUFA12, NDUFA7, NDUFA9, NDUFAF2, NDUFB3, NDUFS6, NDUFV1, NDUFV3, NEFL, NEK4, NELFA, NELFB, NELFCD, NELFE, NES, NEU1, NFKB2, NFYB, NGDN, NGFR, NHSL3, NID1, NID2, NIFK, NIP7, NIT2, NKD1, NKIRAS2, NKRF, NLRX1, NME1, NMRK1, NNMT, NNT, NOB1, NOC3L, NOL10, NOL11, NOL6, NOL9, NOLC1, NOM1, NONO, NOP10, NOP2, NOP53, NOP56, NOP58, NOP9, NOS3, NOSIP, NPC1, NPC2, NPM1, NPM2, NPM3, NQO1, NQO2, NR2C2AP, NRCAM, NRDC, NRF1, NRIP2, NSA2, NSL1, NSUN2, NSUN5, NT5DC2, NT5DC3, NTPCR, NUCB2, NUCKS1, NUCLEOLIN, NUDCD1, NUDT21, NUDT6, NUDT7, NUP155, NUP188, NUP205, NUP214, NUP37, NUP42, NUP43, NUP93, NVL, NXF1, OAS2, OCIAD2, OCRL, OFD1, OGDHL, OGN, OIT3, OLA1, ORC3, ORC4, OTC, OTUD6B, OXA1L, OXSM, P2RX7, P4HA2, PA2G4, PAAF1, PABPC1, PACSIN3, PAF1, PAFAH1B3, PAFAH2, PAH, PAIP2, PAK1, PAK1IP1, PALM2AKAP2, PALM3, PALMD, PAPOLA, PAPSS1, PAPSS2, PARD6B, PARD6G, PARG, PARP1, PARVA, PAXIP1, PBLD, PBX2, PBX3, PC, PCBD1, PCBP2, PCBP3, PCCA, PCCB, PCF11, PCID2, PCK1, PCK2, PCM1, PCNA, PCNP, PCTP, PDCD7, PDCL3, PDE8A, PDF, PDIA5, PDK4, PDLIM2, PDLIM3, PDLIM5, PDRG1, PDS5A, PDS5B, PDSS1, PEA15, PEBP1, PECAM1, PECR, PEG10, PELP1, PES1, PEX11G, PF4, PFDN2, PFDN4, PFDN6, PFKFB1, PFKFB2, PGM1, PGR, PGRMC2, PHAX, PHC2, PHF14, PHF5A, PHF8, PHGDH, PHIP, PHKA2, PHKB, PHKG2, PHLDB3, PHYH, PHYHD1, PHYKPL, PI4KB, PIGK, PIGR, PIK3CD, PIK3R2, PIP4K2C, PIPOX, PKLR, PKM, PKP3, PLA2G12B, PLA2G2A, PLAAT3, PLBD2, PLCB2, PLCD1, PLD4, PLEK, PLEKHO1, PLIN1, PLIN2, PLIN4, PLOD2, PLP2, PLPBP, PLRG1, PLSCR4, PLVAP, PM20D2, PMF1, PNMA3, PNN, PNO1, PNP, PNPLA2, PNPLA7, PNPO, PODXL, POGLUT2, POGZ, POLD1, POLD2, POLD3, POLDIP3, POLR1A, POLR1B, POLR1C, POLR1F, POLR1G, POLR2G, POLR3C, POLR3F, POLRMT, PON1, PON3, POP1, POP4, POR, POSTN, POU2F1, PPA1, PPAN, PPBP, PPHLN1, PPIG, PPIH, PPIP5K1, PPL, PPM1G, PPME1, PPP1R10, PPP1R1A, PPP2CA, PPP2R5A, PPP2R5E, PQBP1, PRADC1, PRCC, PRDM10, PRDX4, PRELP, PRIM2, PRKAA1, PRKAB2, PRKCI, PRKDC, PRMT1, PRMT3, PRODH, PRODH2, PROX1, PRP4K, PRPF19, PRPF3, PRPF38B, PRPF4, PRPF40A, PRPF6, PRPF8, PRPH, PRRC2B, PRRC2C, PRTN3, PSAT1, PSEN1, PSEN2, PSMD10, PSME3, PSPC1, PSPH, PSTPIP1, PTBP1, PTBP2, PTBP3, PTCD1, PTCD3, PTER, PTGES3, PTGIS, PTGR1, PTGR3, PTMA, PTP4A3, PTPN1, PTPRF, PTPRG, PTRH1, PUF60, PUM3, PURB, PUS1, PUS7, PXDN, PXMP2, PXMP4, PYCR1, PYGL, PYGO2, QDPR, QPRT, RAB11B, RAB11FIP1, RAB17, RAB25, RAB39B, RAB3A, RAB3D, RAB3GAP2, RABEPK, RABIF, RAC2, RACGAP1, RAD9A, RALGAPA1, RALY, RALYL, RAN, RANBP9, RANGAP1, RAP1GAP, RARRES2, RASAL2, RAVER1, RB1, RBBP4, RBBP5, RBBP7, RBKS, RBM12, RBM12B, RBM14, RBM17, RBM25, RBM27, RBM28, RBM3, RBM33, RBM34, RBM39, RBM4, RBM42, RBM47, RBM8A, RBMX, RBP1, RBP5, RBP7, RBPJ, RCC2, RCN2, RCOR3, RDH16, RDH5, RECQL, REEP5, REEP6, RENBP, REPIN1, RFC1, RFC2, RFC3, RFC4, RFC5, RGN, RHOF, RIDA, RIF1, RILP, RING1, RIPOR2, RMDN1, RMDN2, RNASE2, RNASE3, RNASE6, RNASEH2A, RNASEH2C, RNF13, RNF170, RNF213, RNGTT, RNMT, ROBO1, RP9, RPAP3, RPF2, RPIA, RPL22L1, RPL7L1, RPP30, RPRD1A, RPRD1B, RPRD2, RPS27L, RPS4Y1, RPS6KA3, RRM1, RRP1, RRP12, RRP15, RRP1B, RRP7A, RRP8, RRP9, RRS1, RSL1D1, RSPRY1, RTN1, RTN4, RTN4RL2, RUFY1, RUFY2, RUSC1, RUVBL1, RUVBL2, RXRB, S100A14, S100A8, S100A9, S100P, S1PR2, SAA2, SAAL1, SAE1, SAFB, SAFB2, SAP30BP, SAR1B, SARAF, SARDH, SARNP, SART1, SART3, SASS6, SAT2, SAYSD1, SCAF4, SCAI, SCAMP3, SCARF1, SCD, SCLY, SCML1, SCN7A, SCNM1, SCP2, SCRN2, SCYL3, SDC2, SDC4, SDF2, SDF2L1, SDHA, SDHAF1, SDHB, SDHC, SDHD, SDR39U1, SDS, SDSL, SEC14L2, SEC14L4, SEC22A, SEC23B, SELENBP1, SELENOF, SELENON, SELENOO, SENP3, SEPHS2, SEPSECS, SEPTIN4, SERF2, SERGEF, SERINC5, SERPINA5, SERPINB13, SERPINF1, SERPINH1, SET, SETDB1, SF1, SF3A1, SF3A3, SF3B1, SF3B2, SF3B3, SF3B4, SF3B5, SF3B6, SFN, SFPQ, SFSWAP, SFT2D2, SFXN1, SFXN2, SFXN5, SGCB, SGCD, SGF29, SGTA, SHANK2, SHARPIN, SHC1, SHMT1, SHPK, SIGLEC1, SIGLEC7, SIN3B, SIPA1L2, SIRAL2, SIRT5, SLC12A9, SLC16A12, SLC16A2, SLC17A5, SLC19A3, SLC1A4, SLC1A5, SLC22A1, SLC22A7, SLC25A15, SLC25A16, SLC25A20, SLC25A4, SLC25A40, SLC25A42, SLC26A1, SLC27A1, SLC27A2, SLC27A5, SLC29A1, SLC2A1, SLC2A2, SLC2A9, SLC33A1, SLC35B2, SLC35B3, SLC36A1, SLC37A4, SLC38A4, SLC39A14, SLC39A7, SLC40A1, SLC4A1, SLC4A1AP, SLC4A7, SLC5A6, SLC7A2, SLC9A6, SLCO1B1, SLCO1B3, SLCO2B1, SLITRK4, SLPI, SLX9, SMAD5, SMARCA1, SMARCA4, SMARCA5, SMARCAD1, SMARCAL1, SMARCC1, SMARCE1, SMC3, SMCHD1, SMG8, SMG9, SMN2, SMPD4, SMPDL3B, SNAP25, SNAP47, SNCA, SNCG, SNRNP200, SNRNP70, SNRPA, SNRPA1, SNRPB2, SNRPC, SNRPD1, SNRPD2, SNRPD3, SNRPE, SNRPF, SNU13, SNW1, SOD1, SOD3, SON, SORBS1, SORBS2, SORD, SOX13, SOX9, SPARC, SPATS2, SPHK2, SPINK9, SPINT1, SPIRE1, SPON2, SPP2, SPRYD4, SPTA1, SPTB, SPTBN2, SPTLC2, SQLE, SQSTM1, SRD5A2, SREK1, SRFBP1, SRGN, SRM, SRP14, SRP9, SRPK1, SRPK2, SRR, SRRM2, SRRT, SRSF1, SRSF11, SRSF3, SRSF5, SRSF6, SRSF7, SRSF9, SRXN1, SSB, SSBP1, SSNA1, SSRP1, STAB1, STAB2, STARD10, STARD3, STARD5, STAU1, STAU2, STBD1, STEAP3, STEAP4, STIP1, STK26, STK39, STMN1, STOM, STON1, STRBP, STS, STX11, STX16, SUB1, SUCLG1, SUCLG2, SUGP2, SULT1A1, SULT1A2, SULT1B1, SULT1C2, SULT1E1, SULT2A1, SUMO1, SUMO3, SUOX, SUPT16H, SUPT4H1, SUPT5H, SUPT6H, SUSD2, SUZ12, SYMPK, SYNCRIP, SYNGR1, SYNJ2, SYPL1, SYT3, TACC1, TAF15, TAF8, TAGLN2, TAOK1, TARBP1, TARDBP, TAT, TATDN1, TAX1BP1, TBCA, TBCD, TBCE, TBL1XR1, TBL3, TBP, TBXAS1, TCAF1, TCEA1, TCERG1, TCF12, TCHH, TCOF1, TDP2, TDRKH, TEFM, TELO2, TEX10, TEX30, TFB2M, TFCP2, TFF1, TFR2, TFRC, TGFB1I1, TGM5, TGOLN2, THAP12, THAP4, THBD, THBS2, THEM4, THEMIS2, THNSL1, THNSL2, THOC1, THOC2, THOC3, THOC6, THOC7, THY1, TIA1, TIGAR, TIMM10, TIMM22, TIMM23, TIMM50, TIMM9, TIMP1, TINAGL1, TIPE2, TJAP1, TKFC, TKT, TLCD4, TLK2, TM7SF2, TM9SF2, TM9SF3, TM9SF4, TMBIM6, TMCO1, TMED3, TMEM120A, TMEM160, TMEM176A, TMEM179B, TMEM201, TMEM33, TMEM59, TMEM65, TMEM70, TMEM82, TMOD1, TMPO, TMT1A, TMT1B, TNC, TNFAIP3, TNPO1, TNPO2, TNRC18, TNS1, TNS2, TNXB, TOE1, TOMM22, TOMM34, TOMM40, TOMM40L, TOMM5, TONSL, TOP1, TOP1MT, TOP2B, TOX4, TP53BP2, TP53I3, TPD52, TPD52L2, TPPP3, TPR, TPX2, TRA2A, TRA2B, TREML1, TRIM22, TRIM23, TRIM24, TRIM27, TRIM28, TRMT1, TRMT112, TRMT13, TRMT1L, TRMT2A, TRMT5, TRMT6, TRMT61A, TRPC4AP, TRUB2, TSEN34, TSEN54, TSLIG2, TSLIG3A, TSNAX, TSPAN13, TSPAN8, TSPAN9, TTC13, TTC33, TTC36, TTC38, TTC39C, TTC7A, TTI1, TTI2, TTPA, TTPAL, TUBA1C, TUBA4B, TUBB, TUBB4A, TXLNG, TXNDC9, TXNL1, TXNL4B, TXNRD1, TYROBP, U2AF2, U2SURP, UBA2, UBAP2L, UBE2M, UBE2O, UBE2Q1, UBE2Q2, UBE4B, UBL4A, UBQLN2, UBQLN4, UBTF, UBXN7, UBXN8, UCHL1, UCK2, UFC1, UFSP2, UGP2, UGT1A1, UGT1A3, UGT1A4, UGT1A7, UGT1A9, UGT2B10, UGT2B15, UGT2B17, UGT2B4, UGT2B7, UIMC1, UNC45A, UPB1, UPF3B, UQCC1, URB2, UROC1, USP14, USP22, USP3, USP39, UTP14A, UTP15, UTP20, UTP4, UTP6, UXS1, UXT, VARS1, VAV1, VBP1, VCAN, VDAC1, VDAC3, VIL1, VIPR1, VKORC1, VNN1, VPS13B, VRK1, VSIG4, VTN, VWA1, VWA5A, WDR11, WDR12, WDR18, WDR33, WDR36, WDR4, WDR43, WDR46, WDR5, WDR55, WDR74, WDR75, WDR82, WFDC2, WFS1, WHR1, WIPF2, WIZ, WRN, WRNIP1, WTAP, WWP2, XAB2, XDH, XPO1, XPO5, XPOT, XRCC1, XRCC5, XRCC6, XRN2, XYLB, XYLT2, YAE1, YBEY, YBX1, YEATS2, YIPF3, YIPF6, YPEL5, YRDC, YTHDF1, YTHDF3, YWHAZ, ZC2HC1A, ZC3HC1, ZCCHC3, ZDHHC12, ZDHHC17, ZFAND1, ZFAND5, ZFAND6, ZFPL1, ZFYVE19, ZFYVE21, ZHX1, ZMAT2, ZMYM2, ZNF136, ZNF146, ZNF281, ZNF316, ZNF382, ZNF384, ZNF428, ZNF444, ZNF460, ZNF512, ZNF579, ZNF592, ZNF622, ZNF687, ZNF706, ZNHIT6, ZNRD2, ZPR1
Column: 41421_2024_747_MOESM3_ESM.xlsx-6_DEGs_TE_vs_LE-Gene_Symbol

Genes (117): ACTA2, AIF1, ARL15, BANK1, BGN, C1QA, C1QB, C1QC, C5AR1, CALCRL, CALD1, CCL5, CD14, CD160, CD163, CD19, CD2, CD247, CD38, CD3D, CD3E, CD3G, CD68, CD7, CD79A, CD79B, CFD, CLDN5, CLEC10A, COL14A1, COL1A1, COL1A2, COL3A1, COL5A2, COL6A2, CPVL, CSF1R, CSF3R, CST7, CTSW, CXCL8, DCN, DOCK9, EGFL7, EMCN, FILIP1L, FLT1, FPR1, G0S2, GNLY, GZMA, GZMB, GZMH, GZMK, GZMM, HECW2, HLA-DPA1, HLA-DPB1, HLA-DRA, HLA-DRB1, HLA-DRB5, HSPG2, HYAL2, IFNG, IGLL5, IGSF6, IL1B, IL32, IL7R, INSR, JCHAIN, KDR, KLRB1, KLRC1, KLRD1, KLRF1, LCK, LDB2, LGMN, LMOD1, LST1, LYZ, MAGI1, MECOM, MNDA, MS4A1, MS4A6A, MS4A7, MYH11, MYL9, MZB1, NCOR2, NKG7, NOSTRIN, NOTCH3, PDGFRB, PECAM1, PLCB1, PLEKHG1, PLPP1, PLVAP, PRF1, PRKG1, PTPRB, PTPRM, RALGPS2, RAMP3, RGS5, S100A8, S100A9, TAGLN, TCL1A, TPM1, TPM2, VPREB3, VWF, XBP1
Column: 41421_2024_747_MOESM4_ESM.xlsx-5_Cluster_markers_scRNA-Gene_Symbol

Genes (116): ACTA2, AIF1, ARL15, BANK1, BGN, C1QA, C1QB, C1QC, C5AR1, CALCRL, CALD1, CCL5, CD14, CD160, CD163, CD19, CD2, CD247, CD38, CD3D, CD3E, CD3G, CD68, CD7, CD79A, CD79B, CFD, CLDN5, CLEC10A, COL14A1, COL1A1, COL1A2, COL3A1, COL5A2, COL6A2, CPVL, CSF1R, CSF3R, CST7, CTSW, CXCL8, DCN, DOCK9, EGFL7, EMCN, FILIP1L, FLT1, FPR1, G0S2, GNLY, GZMA, GZMB, GZMH, GZMK, GZMM, HECW2, HLA-DPA1, HLA-DPB1, HLA-DRA, HLA-DRB1, HLA-DRB5, HSPG2, HYAL2, IFNG, IGLL5, IGSF6, IL1B, IL32, IL7R, INSR, JCHAIN, KDR, KLRB1, KLRC1, KLRD1, KLRF1, LCK, LDB2, LGMN, LMOD1, LST1, LYZ, MAGI1, MECOM, MNDA, MS4A1, MS4A6A, MS4A7, MYH11, MYL9, MZB1, NKG7, NOSTRIN, NOTCH3, PDGFRB, PECAM1, PLCB1, PLEKHG1, PLPP1, PLVAP, PRF1, PRKG1, PTPRB, PTPRM, RALGPS2, RAMP3, RGS5, S100A8, S100A9, TAGLN, TCL1A, TPM1, TPM2, VPREB3, VWF, XBP1
Column: 41421_2024_747_MOESM4_ESM.xlsx-8_Cluster_markers_Stereo-seq-Gene_Symbol

Genes (5): CD34, CD68, GPC3, PTPRC, VIM
Column: 41421_2024_747_MOESM4_ESM.xlsx-9_mIHC_protocols-Panel-1

Paper: PMC11772884 (part 2 of 4)
